Paper: PMC4968864
Gene lists read by software from the paper's tables and supplementary files (Rummagene). Names were converted to human gene symbols, whatever the organism studied; row order is not kept.

Column: ott-9-4695.nxml--Gene
Caption: 1, and the relevance of these mutations in colorectal cancerogenesis is summed up in **Table 2**  Characteristics of the most frequent mutated genesKRASTP53APCFBXW7PIK3CAMETPTENKITSTK11AKT1FOXL2CTNNB1NRASBRAF
Genes (14): AKT1 APC BRAF CTNNB1 FBXW7 FOXL2 KIT KRAS MET NRAS PIK3CA PTEN STK11 TP53
